Paper: PMC6781153
Source: Rummagene, which extracts columns of genes from supplementary tables. Genes are given as human symbols even where the study used another organism, and not in the table's order.

Column: 41437_2019_Article_204.nxml--Unnamed_0
Caption: and the one with the least was ND3 with 0 in lineage C2 (Table **1**)  Median number of synonymous (S) and non-synonymous (N) changes in mtDNA protein-coding genes fixed between mitochondrial lineagesGeneATP6ATP8COICOIICOIIICYTBND1ND2ND3ND4ND4LND5Total
Genes (12): MT-ATP6, MT-ATP8, MT-CO1, MT-CO2, MT-CO3, MT-CYB, MT-ND1, MT-ND2, MT-ND3, MT-ND4, MT-ND4L, MT-ND5

Column: 41437_2019_204_MOESM2_ESM.docx-2-Gene
Caption: During August 2013, 26 samples (Supplementary Table **S1**)  Supplementary tables
Genes (13): MT-ATP6, MT-ATP8, MT-CO1, MT-CO2, MT-CO3, MT-CYB, MT-ND1, MT-ND2, MT-ND3, MT-ND4, MT-ND4L, MT-ND5, MT-ND6

Column: 41437_2019_204_MOESM2_ESM.docx-3-Gene
Caption: During August 2013, 26 samples (Supplementary Table **S1**)  Supplementary tables
Genes (6): MT-ATP6, MT-ATP8, MT-ND2, MT-ND4, MT-ND5, MT-ND6

Column: 41437_2019_204_MOESM2_ESM.docx-4-Gene
Caption: During August 2013, 26 samples (Supplementary Table **S1**)  Supplementary tables
Genes (5): MT-ATP8, MT-ND2, MT-ND4, MT-ND5, MT-ND6

Column: 41437_2019_204_MOESM2_ESM.docx-6-Gene
Caption: During August 2013, 26 samples (Supplementary Table **S1**)  Supplementary tables
Genes (5): MT-ATP6, MT-CYB, MT-ND1, MT-ND4, MT-ND5
